Paper: PMC5644084
Source: Rummagene, which extracts columns of genes from supplementary tables. Genes are given as human symbols even where the study used another organism, and not in the table's order.

Column: 12974_2017_978_MOESM1_ESM.docx-0-Gene
Caption: the RNeasy Mini Kit (Qiagen) according to the manufacturer’s instructions. Equal amounts of RNA (750–**1**)  TaqMan probes used for RT-PCR analysis. (DOCX 11 kb)
Genes (11): BDNF CCL2 CCL20 GAPDH GDNF HPRT1 IL10 IL1B IL6 NANOS2 NGF
